Paper: PMC8210851 (part 4 of 4)
Source: Rummagene, which extracts columns of genes from supplementary tables. Genes are given as human symbols even where the study used another organism, and not in the table's order.

Column: Data_Sheet_3.xlsx-S11-Unnamed_4
Caption: avoided during sampling. The demographic and clinical characteristics of the subjects were recorded in **Supplementary Tables 1**  Click here for additional data file
Genes (869): A1BG, ABCB1, ACAN, ACKR1, ACOXL, ACSS2, ACTMAP, ADAM12, ADAM23, ADAMTS1, ADAMTS16, ADAMTS5, ADCYAP1, ADCYAP1R1, ADGRF1, ADGRG5, ADM, AEBP1, AFAP1, AGBL2, AGRP, AK1, AK4, ALDH1L2, ALDH3B1, ALDH3B2, ANGPTL2, ANK2, ANKFN1, ANKH, ANKK1, ANKRD45, ANKRD65, ANO1, AOC2, AP3B2, APLP1, APOBEC3C, APOBEC4, AQP5, AQP9, ARHGAP33, ARHGAP39, ARHGAP40, ARHGEF38, ARID5B, ASPG, ASPN, ASRGL1, ATF3, ATG9B, ATP12A, ATP2C2, ATP6V0D2, AZU1, BCAS1, BCAT1, BCAT2, BDH1, BEAN1, BEST4, BGN, BIK, BNC2, BOC, BPIFB1, BTBD19, C1QTNF1, C1QTNF3, C1R, C1S, C1orf54, C22orf15, C22orf23, C2orf15, C2orf81, C3, C4A, C4B, C7, C7orf57, C8B, CA8, CACNA1F, CACNA2D1, CACNB1, CACNG6, CADM3, CALHM5, CAMK4, CAMP, CAMSAP3, CAPN13, CAPN9, CAPNS2, CAPS, CAPS2, CASP5, CC2D2A, CCDC146, CCDC148, CCDC170, CCDC181, CCDC188, CCDC190, CCDC33, CCDC39, CCDC60, CCDC74A, CCDC74B, CCDC78, CCDC80, CCDC81, CCDC89, CCL11, CCL24, CCL3, CCL4, CCL4L2, CCL5, CCL7, CCN1, CCNI2, CCR10, CCR5, CCRL2, CD163, CD2, CD22, CD248, CD300LB, CD300LG, CD36, CD3E, CD5L, CD8B, CDCA7L, CDH11, CDH26, CDH5, CDHR3, CDKN2C, CDS1, CEACAM19, CEACAM5, CEACAM8, CEMIP, CENPW, CEP126, CERCAM, CFAP184, CFAP206, CFAP263, CFAP300, CFAP43, CFAP47, CFAP53, CFAP54, CFAP57, CFAP61, CFAP90, CFAP96, CFI, CGB7, CGREF1, CHST6, CHST9, CILP2, CIMIP5, CLCA2, CLCNKA, CLDN11, CLDN9, CLEC11A, CLEC4E, CLGN, CLMP, CLNK, CNIH2, CNIH3, CNKSR1, COL15A1, COL1A1, COL1A2, COL23A1, COL24A1, COL3A1, COL5A1, COL5A2, COL6A3, COL7A1, COPZ2, CPE, CPM, CPNE5, CPNE7, CPQ, CPVL, CPXM1, CPXM2, CRACR2B, CRISPLD2, CROCC2, CRYBB1, CRYM, CST2, CTHRC1, CTLA4, CTSF, CTSG, CTSV, CTTNBP2, CTXN1, CXCL14, CXCR3, CXCR6, CYP2F1, CYP2S1, CYP4F12, DCLK1, DCN, DCST2, DDR2, DEGS2, DERL3, DGAT2, DIO2, DIPK1A, DIRAS1, DISC1, DMRTA1, DNAH2, DNAH3, DNAH6, DNAH7, DNAH9, DNAI3, DNAJA4, DNAJB13, DNAJC22, DNER, DOC2A, DOK5, DOK7, DPEP1, DPT, DQX1, DRC12, DRC2, DRC3, DRC5, DRD1, DSC2, DTHD1, DUSP2, DZIP1L, DZIP3, E2F7, ECEL1, ECM1, ECM2, ECT2L, EDN2, EFCAB10, EFHC2, ELAPOR1, ELFN1, ELK3, ELOVL2, EMILIN1, ENO4, EOMES, EPB41L4B, EPHA3, EPHB2, EPN3, ERBB4, ERICH2, ERICH5, ERN2, ESPN, ESRP1, ETV4, EXTL1, EYA1, F2RL2, FAAH, FABP3, FAM131B, FAM20C, FAM216B, FAM227A, FAM43B, FAM78B, FAM81B, FANCE, FANK1, FASLG, FAT4, FBLN2, FBN1, FBXO27, FCER1A, FCER2, FCMR, FCRL6, FFAR4, FGF10, FGF7, FGL2, FHL2, FHOD3, FILIP1L, FKBP5, FKBP7, FLRT2, FMO1, FN1, FNDC4, FOLR2, FOS, FOXA3, FOXO3, FOXP3, FRMPD2, FSIP1, FSTL1, FUT2, FUT3, FZD10, GALNT16, GAS2L2, GAS7, GASK1A, GASK1B, GBE1, GBP5, GBP6, GCNT2, GEM, GFRA2, GGT6, GHRL, GIPR, GLIPR1, GLT1D1, GLT8D2, GPA33, GPC6, GPIHBP1, GPLD1, GPNMB, GPR155, GPR160, GPR171, GPRC5B, GPX7, GPX8, GRAP2, GREB1, GRHL1, GRHL2, GRIP2, GRP, GSDMA, GSDME, GSTA1, GSTA2, GSTO2, GZMA, GZMH, H2BC21, H2BC26, HABP2, HAP1, HAPLN3, HCST, HEPH, HEY2, HGD, HGFAC, HHIPL1, HHLA2, HKDC1, HLA-E, HOXC4, HPX, HTR2A, HTRA1, HYDIN, IFITM1, IFNGR1, IFNLR1, IGDCC4, IGF2, IGFBP3, IGFBP4, IGFBP5, IGFBP7, IGLL5, IKZF3, IL11, IL2RB, IL5RA, IL7R, INCA1, INPP4B, IRX2, IRX3, IRX5, ISLR, ISLR2, ISM1, ITGA11, ITGA2, ITGB5, ITGBL1, ITK, ITM2C, JAKMIP1, JCHAIN, KCNE4, KCNH3, KCNMB2, KCNRG, KCNS2, KCP, KCTD1, KIAA0319, KIAA0930, KIAA1958, KIAA2012, KIF19, KIF5C, KIF6, KIF7, KLHL4, KLK7, KLRD1, KLRG1, KRT15, KRT23, LAMP5, LAX1, LCA5L, LCN2, LCNL1, LEF1, LGALS1, LGI3, LILRA2, LILRA5, LILRB4, LILRB5, LIME1, LIPE, LIPH, LLGL2, LMNA, LMTK1, LOXL1, LPAR5, LRATD1, LRGUK, LRP2BP, LRRC10B, LRRC15, LRRC18, LRRC36, LRRC43, LRRC4C, LRRC70, LRRC75A, LRRIQ1, LTBP2, LYPD1, MAP1LC3C, MAP7, MAPK10, MARVELD3, MCCC1, MCEMP1, MCTP1, MDH1B, MEDAG, MEI1, MEIS3, MEOX1, MFAP2, MFAP5, MGP, MLPH, MLXIPL, MMAB, MME, MMP10, MMP16, MMP2, MMP7, MNS1, MORN3, MPPED2, MT-ATP6, MT-ATP8, MT-CO1, MT-CO3, MT-CYB, MT-ND1, MT-ND3, MT-ND4, MT-ND5, MTMR11, MUC4, MUC5B, MVD, MVK, MXRA5, MXRA8, MYCBPAP, MYCN, MYO16, MZB1, NALCN, NALF1, NCOA3, NECAB1, NEK10, NEK11, NGFR, NHLRC4, NHSL2, NME5, NME9, NNMT, NOTCH3, NPM2, NR6A1, NSUN7, NTN5, NUGGC, NUPR2, NWD1, OAF, ODAD3, ODAD4, ODAM, OLAH, OLFM2, OLFML1, OLFML2B, OMD, OMG, OSR1, OVCH1, OVOL2, P3H3, P4HA3, PALM3, PAMR1, PANX2, PAPLN, PAX9, PCDHB11, PCDHB12, PCDHB3, PCDHB7, PCLO, PCOLCE, PCSK9, PCYT2, PDE10A, PDE3A, PDGFD, PDGFRL, PDK1, PDPN, PEAK3, PECR, PHEX, PHKG1, PHLDA1, PHYHIP, PIERCE1, PIGR, PIP5KL1, PLA2G3, PLAAT2, PLAC8, PLCH1, PLEKHB1, PLEKHG6, PLEKHG7, PLEKHS1, PLPP2, PLTP, PLVAP, PMFBP1, PODN, PODNL1, POF1B, PPP1R36, PPP1R3G, PPP2R2B, PRAM1, PRCP, PRDX4, PREX1, PRKACB, PRMT8, PRODH, PROM1, PROM2, PRR15, PRR36, PRR7, PRRT2, PRRT3, PRRT4, PRRX1, PRRX2, PRSS12, PRTG, PSCA, PTCH2, PTCHD4, PTGDS, PTGFRN, PTGS1, PTGS2, PTPRG, PTPRT, PTX3, PXMP4, PYROXD2, PZP, RAB17, RAB20, RAB36, RAB3C, RAB3IL1, RAB3IP, RAB40C, RADX, RASAL1, RASGRF2, RASGRP1, RASL11B, RASSF7, RELN, REN, REP15, RET, RETN, RFX8, RGS1, RGS2, RGS22, RGS4, RHBDL1, RHEX, RHOH, RHOV, RHPN1, RIBC2, ROR2, RPL39L, RS1, RSPH10B, RSPH4A, RSPH9, S100A14, S100A9, SACK1F, SAMD5, SCG2, SCG5, SCGB3A2, SCN3A, SCUBE3, SDC3, SDS, SEC14L4, SELE, SELENBP1, SELP, SEMA3E, SERPINH1, SERPINI2, SFRP2, SFTPC, SGCG, SH3GL3, SHH, SHISAL1, SIRPG, SIT1, SIX1, SIX4, SKAP1, SLAMF7, SLC11A1, SLC16A1, SLC16A2, SLC18B1, SLC22A4, SLC27A2, SLC27A6, SLC28A3, SLC29A2, SLC29A4, SLC30A1, SLC44A1, SLC4A11, SLC4A8, SLC51B, SLC52A1, SLC5A2, SLC68A1, SLC6A20, SLC8A1, SLC9A9, SLC9B2, SLCO5A1, SLFN13, SLITRK4, SLN, SNX9, SORCS2, SOX2, SOX9, SP5, SPAG17, SPARC, SPATA17, SPATA18, SPDEF, SPOCD1, SPON2, SPSB2, SPTBN4, SRCIN1, SRD5A2, SRGAP3, SRRM3, SRSF12, SSC5D, SSPN, SSR4, ST6GALNAC1, STARD10, STEAP1B, STMN3, STX19, SUGCT, SUSD4, SVEP1, SVIL, SYDE2, SYN1, SYNDIG1, SYNDIG1L, SYNE4, SYNGR3, SYT11, SYT8, SYTL1, TACR1, TAGAP, TBXAS1, TEDC2, TEK, TENM3, TET1, TEX9, TFF3, THEMIS, THY1, TIAM1, TIGIT, TIMP1, TIMP2, TIPE1, TJP3, TLCD4, TLDC2, TLE6, TM6SF2, TM7SF2, TMC2, TMEM119, TMEM158, TMEM176A, TMEM178B, TMEM184A, TMEM200A, TMEM231, TMEM45B, TMIGD3, TMPRSS4, TNFRSF13C, TNFRSF8, TNFSF18, TNNI2, TNNT2, TNNT3, TOM1L1, TP73, TREM2, TRHDE, TRIL, TRIM17, TRIM45, TRPS1, TRPV4, TSHZ2, TSKU, TSNAXIP1, TSPAN1, TSPAN19, TSPAN5, TST, TTC16, TTC39A, TTN, TTYH3, TUBB2B, TWIST1, TYMS, UBE2QL1, UBXN10, UCHL1, UCN2, UNC13D, VAX2, VCAM1, VCAN, VILL, VIM, VMP1, VOPP1, VSTM2L, VTCN1, VWA7, WDR38, WDR49, WDR93, WEE1, WFIKKN1, WIF1, WNK2, WT1, XCL2, XCR1, XK, XPNPEP2, ZCCHC18, ZFHX2, ZFP36, ZFPM2, ZMAT3, ZNF114, ZNF208, ZNF273, ZNF365, ZNF385A, ZNF423, ZNF474, ZNF831, ZSCAN4

Column: Data_Sheet_3.xlsx-S11-Unnamed_5
Caption: avoided during sampling. The demographic and clinical characteristics of the subjects were recorded in **Supplementary Tables 1**  Click here for additional data file
Genes (114): ABAT, ABCG1, ACTA1, ADAMDEC1, ALPK2, AMY1B, ANKRD28, ARL15, ARL6IP1, ART4, ASCC3, ASIP, ATP11C, ATP6V1C1, B3GNT5, BBS5, CALHM6, CCDC125, CCN4, CCPG1, CD164, CD84, CMKLR1, COL11A1, CST1, CTSO, DAPL1, DICER1, DKK2, DMC1, DNAAF4, DNAI4, DRC8, DUSP26, EAF1, EDN1, ESRRG, FAM161A, FAM47E, FBXL8, FEM1B, FUT6, FYB1, GABARAPL2, GDPD1, GFI1, GGT5, GJA1, GJA5, GPX1, HAMP, HIF1A, HOXC8, HS2ST1, HS3ST2, HSD17B13, HSPA13, IFI27L2, IFT88, IL10, KIF27, KRT4, LAPTM4A, LDHA, LEP, LOX, MAK, MAP9, MMRN2, MPZL1, MRPL15, MRTFB, MS4A4A, MYCT1, MYO7A, NAV3, NDUFB9, NPL, NUDT12, OSBPL8, OSTC, PCP4, PPIB, PRDM1, PTGDR, RABL2A, RAD51, RAMAC, RASGEF1B, RHOQ, RNF32, SAA1, SEC23A, SELENOT, SELL, SH3PXD2B, SLAMF6, SLC1A3, SLC5A3, SPAG1, SPAG16, SPEF2, ST6GAL1, TM4SF19, TMEM67, TRIM63, TTYH2, UNC5A, USP6, VPREB3, ZDHHC11, ZFP36L1, ZMAT1, ZNF473

Column: Data_Sheet_3.xlsx-S11-Unnamed_6
Caption: avoided during sampling. The demographic and clinical characteristics of the subjects were recorded in **Supplementary Tables 1**  Click here for additional data file
Genes (224): ABCA10, ABCC4, ACSL1, ACTC1, ADCY1, AGTPBP1, ALDH1A2, ALDH6A1, ALPP, AMPD1, ANXA3, APOBEC3A, ARHGAP29, ATP13A4, ATP1B2, AZGP1, BAAT, BAG2, BCHE, BCL11A, BCL11B, BIRC7, BLNK, BLTP3A, C1GALT1, CAMK1G, CAT, CAV2, CCBE1, CCDC85A, CCL22, CD19, CD24, CD302, CD40LG, CD5, CDCA7, CHI3L2, CHIA, CHL1, CHMP4C, CHPT1, CHRDL2, CIT, CKMT2, CLDN10, CNOT8, CNTN6, COL4A4, CPB2, CREM, CSPG5, CXCL5, CXCR5, CYP1B1, CYP3A5, CYP51A1, DAPP1, DNAJB4, DSEL, DTX1, DUOX1, DYRK3, ECHDC1, EDNRB, EGFL6, ELANE, ESM1, ESPNL, F11R, F3, FABP5, FBLIM1, FBLN7, FBN3, FCAR, FCHO2, FCN3, FCRL2, FDPS, FGA, FKBP14, FLRT3, FOXS1, GGT1, GIPC2, GPR18, HAS1, HES2, HMCN1, HMGB2, HRC, HSD17B7, ICOS, IRX6, KAZALD1, KIAA0408, KLF5, KLRF1, KRT222, LAMA4, LIFR, LPIN2, MAP4K1, MAP7D3, MAPT, MARVELD2, MLX, MRAP, MSR1, MYC, MYO1B, MYO5B, NANOS1, NCKAP5, NEBL, NEDD9, NID2, NPTX1, NQO1, NR4A2, NRXN3, NXPH3, OGN, ORM1, ORM2, P2RY8, PALM2AKAP2, PCDH7, PCDHB10, PCDHB15, PCYOX1L, PDZRN3, PEG10, PKD2L1, PLA1A, PLA2G2D, PLCB1, POU2AF1, PPFIBP1, PPP1R9A, PPP2CB, PRPH, PRRG4, PTGER1, PTN, PVRIG, RAB11FIP1, RAD21, RAPH1, RASD2, RASGRF1, RHBDL2, RNF128, ROBO2, RPP25, RSPO3, RTKN2, RUMY4, S1PR1, SACM1L, SACS, SCARA3, SCIN, SCRG1, SDK2, SEMA3C, SERPIND1, SERPINI1, SFRP1, SGCD, SGMS2, SHROOM3, SIRT4, SLAIN1, SLC14A1, SLC16A14, SLC22A15, SLC29A3, SLC39A8, SLC45A3, SLITRK2, SMAD7, SNAI2, SNAP25, SNX24, SORD, SOSTDC1, SPAG4, SPATA13, ST6GALNAC3, ST6GALNAC5, ST8SIA1, STAB2, STXBP6, SULT1A1, SV2B, SYNPO2, TFPI2, TIMP4, TLR10, TMEM45A, TMT1A, TNFRSF13B, TNFRSF17, TNFSF14, TP63, TRIM36, TSPAN12, TSPAN13, TSPAN2, TUBB2A, TXNDC5, TYRP1, USP32, USP44, VSIG1, VSNL1, ZNF232, ZNF483, ZNF521, ZNF703, ZNF711, ZNF860

Column: Data_Sheet_3.xlsx-S14-Table_S14_A_selected_set_of_the_genes_regulated_exclusively_in_the_lungs_of_silicosis_patients_compared_to_IPF_and_COPD
Caption: avoided during sampling. The demographic and clinical characteristics of the subjects were recorded in **Supplementary Tables 1**  Click here for additional data file
Genes (9): CXCR4, FGFR2, FOXJ1, FOXP2, HLA-A, HLA-B, HLA-C, IFNG, MUC5AC

Column: Data_Sheet_3.xlsx-S25-Unnamed_1
Caption: avoided during sampling. The demographic and clinical characteristics of the subjects were recorded in **Supplementary Tables 1**  Click here for additional data file
Genes (49): ALDH3B2, AMACR, APOE, AZU1, BMX, BRD8, CACNA1B, CANT1, CHEK2, CHI3L1, CHRNB1, CLCA1, CMKLR1, COL2A1, COL5A1, CXCR4, CYLD, CYP1A2, CYP4F12, DLG2, ECM1, EDN1, FASLG, FGF7, GPX1, HCN4, HLA-A, HTR7, IFNG, IL10, ITK, MMP2, MUC4, MUC5AC, MYLK3, MZF1, PDE3B, PRNP, PTPRG, S100A1, SPAG1, ST18, TIE1, TMX1, TNFSF18, UCHL1, VIM, ZBTB18, ZSCAN31
